Paper: PMC12788049
Gene lists read by software from the paper's tables and supplementary files (Rummagene). Names were converted to human gene symbols, whatever the organism studied; row order is not kept.

Column: nutrients-18-00176.nxml-Table_2-Gene
Genes (9): ACAN, ADAMTS5, COL2A1, IL6, MMP13, MMP2, MMP3, TIMP1, TIMP3
